Paper: PMC11143768
Source: Rummagene, which extracts columns of genes from supplementary tables. Genes are given as human symbols even where the study used another organism, and not in the table's order.

Column: 13046_2024_3083_MOESM1_ESM.docx-4-Symbol
Genes (30): ITGB1, BMI1, MYC, AXL, NANOG, HDAC1, DNMT1, ALDH1A1, CHEK1, ZEB1, SIRT1, SOX2, FZD7, IKBKB, JAG1, ZEB2, KITLG, TGFBR1, NOTCH2, GSK3B, ALCAM, ATXN1, SAV1, PROM1, ATM, CD44, ITGA2, YAP1, CXCL8, PLAUR
